Paper: PMC8122244
Gene lists read by software from the paper's tables and supplementary files (Rummagene). Names were converted to human gene symbols, whatever the organism studied; row order is not kept.

Column: cancers-13-02020.nxml--Category
Caption: such as mitochondrial processing protease (MPP), oligopeptidases, ATP-dependent proteases, and other mitochondrial peptidases [6,7,8,9] (**Table 1**)  Intrinsic mitochondrial proteases, functions, and related diseasesATP-dependent proteasesAFG3L2AFG3L2/SPG7(m-AAA)CLPPLONP1Processing peptidasesIMMP1LIMMP2LOMA1PARLMETAP1DMIPPMPCBXPNPEP3OligopeptidasesPITRM1PseudoproteasesPMPCAUQCRC1UQCRC2PRSS35Other mitochondrialproteasesLACTB
Genes (16): AFG3L2 CLPP IMMP1L LACTB LONP1 METAP1D MIP OMA1 PARL PITRM1 PMPCA PMPCB PRSS35 UQCRC1 UQCRC2 XPNPEP3
